Paper: PMC12242594
Gene lists read by software from the paper's tables and supplementary files (Rummagene). Names were converted to human gene symbols, whatever the organism studied; row order is not kept.

Column: mmc6.xlsx-Supplementary_Table_6-Unnamed_9
Genes (9): SLC15A1, GPRIN3, FOXI2, LAMB4, NTM, HOXA2, LRMDA, ZNF503, MLLT3
